Source: Rummagene, which extracts columns of genes from supplementary tables. Genes are given as human symbols even where the study used another organism, and not in the table's order.

Genes (726): A4GALT, ABCC1, ACAA2, ACOT9, ACOX3, ACP2, ACP5, ACSL4, ACSS2, ACTA2, ACTG2, ACVR1, ADAM10, ADAT2, ADCY3, ADGRE1, ADGRG1, ADPRH, AFTPH, AHCYL2, AKAP5, AKIP1, ALDH3A2, AMIGO2, AMZ1, ANKIB1, ANKRD10, ANKRD33B, ANTKMT, AP3M1, APLP2, ARAP1, ARHGEF12, ARHGEF4, ARL6IP5, ARSB, ASCC1, ATG4B, ATOX1, ATP13A3, ATP2C1, ATP6V0A1, ATPAF1, ATRN, ATXN1, AURKA, AURKB, B3GAT1, BAIAP2L1, BAK1, BANP, BATF, BCAS3, BCL2L1, BIRC5, BLM, BLOC1S6, BMAL2, BMERB1, BRCA1, BTLA, C10orf88, C19orf12, C1GALT1C1, C4orf33, C5orf15, C5orf63, CAB39, CABLES1, CACNB2, CADM1, CALM3, CAMK1, CARD16, CASK, CASP1, CASP7, CASQ1, CAVIN3, CBLN3, CBX8, CCDC136, CCDC32, CCDC50, CCDC51, CCNB2, CCR8, CD177, CD200, CD247, CD27, CD274, CD38, CD40, CD7, CD70, CD79A, CD79B, CD80, CDC20, CDCA2, CDCA5, CDCA8, CDH24, CDK14, CDK5, CDK6, CDKAL1, CDRT15, CDYL, CEACAM1, CEBPA, CEND1, CENPM, CENPO, CEP55, CERS5, CGA, CHMP2A, CHN1, CHRNA6, CHST11, CHST2, CHST7, CIMAP1B, CIT, CKAP2L, CKAP5, CLEC16A, CLIP3, CLNK, CMSS1, CMTM3, CMTM6, CNIH1, COCH, COL9A2, COMMD10, COMMD4, COQ8A, CORO1B, COX10, COX17, CRADD, CREB3L2, CREBL2, CRTAP, CSF1, CSF2RB, CSK, CTLA4, CTNNB1, CTSA, CTSC, CTTNBP2NL, CX3CR1, CXCL13, CYB5B, CYP7B1, DAPP1, DCPS, DDHD1, DEPDC1B, DESI1, DGKE, DHRS7B, DIRAS3, DLGAP5, DNAJC18, DNPH1, DPY19L3, DPYSL2, DROSHA, DUSP16, DYNLRB1, EBI3, ECEL1, EED, EGLN1, EHMT1, EID1, EIF3J, ELAPOR1, EML2, ENTPD1, EOGT, EPAS1, EPHB1, EPOP, EPS15, ERCC8, ERI1, ETFA, ETV7, EVA1B, EVI5, EXOC6, EXOSC4, EZH2, F5, FAAH2, FAIM2, FAM110A, FAM110C, FAM124B, FAM135A, FAM184A, FAM53B, FANCL, FAS, FBXO45, FCRL3, FIRRM, FKBP1A, FLNB, FLVCR2, FNDC3B, FOXA1, FOXM1, FOXP3, FUCA2, FYCO1, G6PC3, GADD45A, GATA3, GBF1, GCA, GCNT1, GINS1, GIPR, GK, GLB1, GLCCI1, GLDC, GLRX, GNA12, GNG2, GNG4, GNG8, GPBP1, GPBP1L1, GPHN, GPR19, GRAMD4, GRB2, GRINA, GRK3, GRSF1, GSK3B, GTF3C6, GTSE1, GTSF1L, HADHB, HAP1, HAPLN3, HAUS1, HAVCR2, HDAC7, HDAC8, HDHD2, HECW2, HELLS, HIBCH, HIF1AN, HIP1, HIVEP3, HJURP, HLA-DMA, HOOK3, HOXA1, HPF1, HPRT1, HPSE, HS3ST3B1, HSDL2, HSPB1, HTATIP2, HTRA3, HUWE1, IBTK, ICA1, ICOS, IFNAR2, IFT25, IFT80, IGFLR1, IKBKE, IKZF2, IKZF4, IL12RB2, IL17RB, IL17REL, IL1R1, IL1R2, IL21R, IL2RA, IL2RB, IL32, IL33R, IL36R, IL4R, IL7, IMPA1, INPP1, INPP5F, INSRR, IRF5, ISOC1, ITFG1, ITPR1, IWS1, IZUMO4, JAK1, JAK3, JAKMIP1, JMJD4, KAT2B, KCNC3, KCNH4, KCNN4, KCTD9, KDM4A, KDM4B, KDM5B, KIAA2013, KIF11, KIF14, KIF15, KIF2C, KIF3B, KIF4A, KIFAP3, KLHDC7B, KLHL2, LAMP2, LAPTM4B, LASP1, LAT2, LAX1, LAYN, LBR, LCP2, LDHD, LEPR, LEPROT, LGALS12, LHFPL6, LIMA1, LIMD1, LMCD1, LRG1, LRRC61, LRRCC1, LTA, LXN, LY75, LY96, LYPLA1, LYST, MAF, MAGEF1, MAGEH1, MALT1, MANEA, MAP1LC3A, MAP3K5, MAP4K3, MAPKAPK3, MARCHF3, MAST4, MAT2B, MBD2, MCCC2, MDFIC, MED8, MELK, METTL8, MFSD6, MGME1, MGST2, MICAL2, MICAL3, MINDY1, MINDY2, MINPP1, MKI67, MLH1, MOB1B, MREG, MSI2, MSRB1, MTMR2, MTX2, MYH7B, MYL6B, MYO5A, MYO5C, MZB1, NAALADL1, NAB1, NABP1, NABP2, NAP1L4, NAPG, NBR1, NCALD, NCAM1, NCAPG2, NCAPH, NCF4, NCOA1, NCOA3, NCR1, NDFIP2, NDUFB5, NEMP2, NETO2, NF2, NFAT5, NFE2L3, NFYC, NHS, NIPAL2, NIPAL4, NPLOC4, NPTN, NSF, NTNG2, NTRK1, NTRK2, NUSAP1, NXT2, OPTN, ORMDL3, OSBP2, OTUD5, P2RY14, PABPC1L, PAFAH1B3, PAK2, PAM, PANX1, PANX2, PAPSS1, PAQR4, PARD6G, PARG, PARK7, PARP15, PCCA, PCK2, PCTP, PDCD1LG2, PDGFA, PDK2, PDZD11, PEX3, PGM2, PHACTR2, PHF6, PHKA1, PHTF2, PICALM, PIGU, PIK3R3, PIM2, PLA1A, PLA2G4C, PLAGL1, PLCH2, PLEKHG1, PLGRKT, PLK1, PLXNB2, POLK, POU2F2, PPM1G, PPP1R12B, PPP1R26, PRDM2, PRDX3, PRG4, PRMT3, PROB1, PRXL2B, PSD, PSEN1, PSMA2, PSMB8, PSMC5, PTGIR, PTP4A3, PTPA, PTPN7, PTPN9, PTPRA, PTPRJ, PTPRN2, PTTG1, PUS10, QSOX2, R3HDM1, RAB15, RAB3D, RAC1, RAD51AP1, RAP1A, RAP1GDS1, RAP2A, RASAL1, RBBP8, RBBP9, RBKS, RBM17, RBP5, RCBTB1, RDH10, RDX, REEP2, REXO2, RFX5, RGS1, RHBDD1, RHNO1, RIDA, RMI2, RMND5B, RNF145, RNF170, RNF207, RNFT1, RNGTT, RRAGB, RUFY4, RUNX1, RYBP, S100A13, SASH3, SAT1, SAYSD1, SCAP, SEC14L1, SEC14L6, SEC24A, SECTM1, SELPLG, SEPTIN3, SERPINB9, SGCB, SGPP2, SH2D1A, SH3BP2, SH3KBP1, SH3RF2, SIRPB1, SIRPG, SKA2, SLAMF1, SLC10A7, SLC16A1, SLC25A12, SLC30A6, SLC35E3, SLC35F2, SLC39A11, SLC41A1, SLC9A7, SLX4, SMAD1, SMAP2, SMC4, SMS, SNAP23, SNAP47, SNX11, SNX14, SNX5, SOCS2, SOX4, SPATA24, SPATC1, SPATS2L, SPRED2, SQOR, SSH1, SSTR3, ST6GALNAC4, STAC, STAMBPL1, STARD7, STAT5A, STIM1, STING1, STRIP2, STX1A, STX6, SYNGR2, SYT11, TADA3, TAFA2, TASL, TBC1D8, TBCEL, TBK1, TCF19, TDRD3, TET3, TFRC, TGFBR1, THADA, THOC3, TIGIT, TIMD4, TIMELESS, TIMMDC1, TIPE1, TLK1, TM9SF2, TMA16, TMCC2, TMCO1, TMED8, TMEM140, TMEM14A, TMEM184C, TMEM236, TMEM60, TMOD1, TMPRSS3, TMPRSS6, TMT1A, TMTC2, TMX1, TMX3, TNFRSF11A, TNFRSF18, TNFRSF1B, TNFRSF4, TNFRSF8, TNFRSF9, TNIP2, TNIP3, TNPO3, TOP2A, TOR4A, TOX2, TP73, TPMT, TPP1, TPX2, TRAF2, TRAF3, TRIB1, TRIM16, TROAP, TRPC4AP, TSHR, TSLIG3B, TSPAN13, TSPAN17, TSPAN33, TSPAN5, TST, TTBK1, TTC22, TTC24, TTC31, TTC7A, TTLL10, TTYH3, TULP4, TWIST1, TXN, TXNDC11, TXNDC17, UBE2Z, UBE4B, UBR5, UCP2, UGP2, USP12, USP48, USP51, UXS1, VANGL1, VCF1, VCP, VDR, VEZT, VMP1, VOPP1, VTI1B, VWA5A, WDHD1, WDR11, WDR7, WDTC1, WHRN, WSB1, WWP2, XKRX, YIPF1, YIPF6, YWHAE, ZBED2, ZBTB1, ZBTB32, ZBTB38, ZC3H12C, ZC3H7A, ZDBF2, ZDHHC18, ZDHHC21, ZG16B, ZMAT3, ZMIZ2, ZMYND8, ZNF280C, ZNF280D, ZNF281, ZNF282, ZNF334, ZNF620, ZNF638, ZNRF1, ZWINT
Column: mmc2.xlsx-Table_S2-Table_S2_related_to_Figure_2_Co-regulated_genes_in_tumor-infiltrating_CD4_Treg_cells
Caption: from 21 individuals, and Th17 (22 samples from 14 individuals) cells (Table 1 and **Table S1**)  Document S2. Tables S1–S5

Genes (306): ACAA2, ACOX3, ACP5, ACSL4, ACTA2, ACTG2, ADAM10, ADAT2, ADPRH, AHCYL2, AKAP5, AKIP1, ARHGEF12, ARHGEF4, ARL6IP5, ATP13A3, ATP2C1, AURKA, BATF, BCL2L1, BIRC5, BMAL2, C5orf63, CABLES1, CACNB2, CADM1, CALM3, CARD16, CASP1, CASQ1, CAVIN3, CCNB2, CCR8, CD177, CD27, CD274, CD7, CDCA2, CDH24, CDK6, CEACAM1, CENPM, CEP55, CGA, CHRNA6, CHST2, CHST7, CIT, CLNK, CNIH1, COL9A2, CORO1B, COX10, CRADD, CREB3L2, CSF1, CSF2RB, CTLA4, CTSC, CTTNBP2NL, CX3CR1, CXCL13, CYB5B, CYP7B1, DCPS, DIRAS3, DLGAP5, DNPH1, DPYSL2, EBI3, ECEL1, EGLN1, EML2, ENTPD1, EPOP, ERI1, ETFA, ETV7, EVA1B, F5, FAAH2, FAIM2, FAM184A, FAS, FBXO45, FCRL3, FKBP1A, FLNB, FLVCR2, FNDC3B, FOXA1, FOXM1, FOXP3, FUCA2, GADD45A, GCNT1, GK, GLB1, GLCCI1, GLDC, GLRX, GNG4, GNG8, GRSF1, GSK3B, GTF3C6, GTSF1L, HADHB, HAP1, HAVCR2, HECW2, HIBCH, HIVEP3, HJURP, HOXA1, HPRT1, HPSE, HS3ST3B1, HSDL2, HTATIP2, ICA1, ICOS, IGFLR1, IKZF2, IKZF4, IL12RB2, IL17REL, IL1R2, IL21R, IL2RA, IL2RB, IL32, IL33R, IL36R, IL7, INPP1, INPP5F, ISOC1, ITFG1, JAK1, JAKMIP1, KAT2B, KIF14, KIF15, KLHDC7B, LAPTM4B, LAX1, LAYN, LEPR, LEPROT, LHFPL6, LIMA1, LMCD1, LRG1, LRRC61, LTA, LXN, LY75, MAGEH1, MALT1, MAP1LC3A, MAST4, MAT2B, MCCC2, MELK, METTL8, MGME1, MGST2, MICAL2, MINPP1, MKI67, MREG, MYL6B, MYO5C, NAB1, NCALD, NCAM1, NCF4, NCOA1, NDFIP2, NEMP2, NETO2, NFE2L3, NFYC, NHS, NPTN, NTNG2, NUSAP1, NXT2, OSBP2, PAK2, PAM, PANX2, PAQR4, PARD6G, PARK7, PCTP, PDCD1LG2, PDGFA, PEX3, PGM2, PHKA1, PIGU, PLA2G4C, PPM1G, PRDX3, PROB1, PTGIR, PTP4A3, PTPRJ, PTTG1, RAB15, RAD51AP1, RASAL1, RBKS, RCBTB1, RDH10, REXO2, RMI2, RNF145, RNF207, RRAGB, RYBP, SEC14L6, SEC24A, SECTM1, SEPTIN3, SGPP2, SH3RF2, SIRPG, SLC16A1, SLC25A12, SLC35E3, SLC35F2, SLC41A1, SMAD1, SNAP47, SOCS2, SOX4, SPATA24, SPATC1, SPATS2L, SSH1, SSTR3, STAC, STARD7, STRIP2, SYT11, TADA3, TAFA2, TBC1D8, TDRD3, TFRC, THADA, TIGIT, TM9SF2, TMA16, TMEM140, TMEM184C, TMOD1, TMPRSS3, TMPRSS6, TMT1A, TNFRSF18, TNFRSF4, TNFRSF8, TNFRSF9, TOR4A, TOX2, TP73, TPMT, TPP1, TPX2, TRAF3, TRIB1, TRIM16, TSLIG3B, TSPAN17, TSPAN5, TST, TTBK1, TTC22, TWIST1, USP51, UXS1, VANGL1, VDR, VWA5A, WDHD1, WDTC1, WHRN, WSB1, XKRX, YIPF1, YIPF6, ZBED2, ZBTB38, ZC3H12C, ZG16B, ZMAT3, ZMYND8, ZNF280C, ZNF280D, ZNF282, ZNF334, ZWINT
Column: mmc2.xlsx-Table_S4-Table_S4_related_to_Figure_2_Expression_levels_of_tumor-infiltrating_Treg_gene_signatures_in_all_the_subsets_analyzed
Caption: from 21 individuals, and Th17 (22 samples from 14 individuals) cells (Table 1 and **Table S1**)  Document S2. Tables S1–S5

Genes (29): ADORA2A, BTLA, CD160, CD200, CD200R1, CD244, CD27, CD276, CD28, CD40, CD40LG, CD44, CD48, CD70, CD80, CD86, CTLA4, HHLA2, ICOS, IDO1, IDO2, LAG3, LAIR1, NRP1, TIGIT, TMIGD2, TNFRSF25, TNFSF15, TNFSF18
Column: mmc2.xlsx-Table_S5-Unnamed_0
Caption: from 21 individuals, and Th17 (22 samples from 14 individuals) cells (Table 1 and **Table S1**)  Document S2. Tables S1–S5

Paper: PMC5119953
